Paper: PMC6541595
Source: Rummagene, which extracts columns of genes from supplementary tables. Genes are given as human symbols even where the study used another organism, and not in the table's order.

Column: 41598_2019_44537_MOESM3_ESM.csv--Field
Caption: Supplementary File
Genes (8): F5, F2, F8, F7, F10, F3, F9, ATP5PF
